Paper: PMC8165465
Gene lists read by software from the paper's tables and supplementary files (Rummagene). Names were converted to human gene symbols, whatever the organism studied; row order is not kept.

Column: scd.2021.0013.nxml--Gene_location_accession_no
Genes (8): ASXL1 DEFB115 MYLK2 RELL1 REM1 TM9SF4 TPX2 XKR7
